Paper: PMC11301775
Source: Rummagene, which extracts columns of genes from supplementary tables. Genes are given as human symbols even where the study used another organism, and not in the table's order.

Column: pr3c00244.nxml-Table_7-protein
Genes (6): ORM1 CFH LBP KNG1 IGFBP2 SERPINC1
